Paper: PMC11720092
Source: Rummagene, which extracts columns of genes from supplementary tables. Genes are given as human symbols even where the study used another organism, and not in the table's order.

Column: cancers-17-00136.nxml-Table_2-NAME
Genes (16): MAPK14, FLNA, STAT5A, RB1, EGFR, ACTB, MYC, UBC, A2M, PTPN1, PML, RPS27A, STAT5B, VCAM1, VAV1, TP53
